Paper: PMC8282183
Source: Rummagene, which extracts columns of genes from supplementary tables. Genes are given as human symbols even where the study used another organism, and not in the table's order.

Column: fonc-11-681280.nxml--Gene
Caption: be the possible FTO demethylated target genes related to the promotion of metastasis ( **Table 3**)  m6A methylation sites predictionITGA1ITGA7ITGA9ITGB1LAMC1
Genes (5): ITGA1, ITGA7, ITGA9, ITGB1, LAMC1

Column: fonc-11-681280.nxml--Gene_1
Caption: be the possible FTO demethylated target genes related to the promotion of metastasis ( **Table 3**)  m6A methylation sites predictionITGA1ITGA7ITGA9ITGB1LAMC1
Genes (16): METTL16, METTL3, METTL5, RBM15, RBM15B, RBMX, TRMT112, VIRMA, WTAP, YTHDC1, YTHDC2, YTHDF1, YTHDF2, YTHDF3, ZC3H13, ZCCHC4
